Source: Rummagene, which extracts columns of genes from supplementary tables. Genes are given as human symbols even where the study used another organism, and not in the table's order.

Genes (19): PRDX3 SIRT1 OGT NOX5 SIRT3 NOS3 TLR4 VEGFA ACE2 NOX4 MFN2 SOCS3 STXBP1 ZEB1 NNAT HMOX1 FOXO1 BCL2 AKT3
Column: ijms-21-06902.nxml--Validated_Target
Caption: The contribution of miRNAs in molecular linkage between MetS and OxS is summarized in **Table 1**  Summary of miRNAs and their validated targets changed upon and/or associated with diabetic milieu and/or obesity from Section 3.1MTPN, Pdk1STXBP1-AKT3SIRT1SIRT1, Bcl2NOX4SIRT3PPAR-γFOXO-1NNATSOCS3Keap1Bcl-2ZEB1GPx-1eNOSVEGFAHO-1OGTAMPKα112/15-LOXNLRP1, NOX4TLR4PRDX3Nrf2MFN2TNF-αSema3ANOX5UCP2 *ACE2FOXO1PI3KCAmt-Cytb * IRS1 ###

Paper: PMC7555602
